Paper: PMC6415956 (part 4 of 5)
Source: Rummagene, which extracts columns of genes from supplementary tables. Genes are given as human symbols even where the study used another organism, and not in the table's order.

Column: aau7887_Table_S1.xlsx-Table_S1_3_KO_D3_higher-Associated_Gene_Name
Caption: Table S1.1
Genes (2003): PTCD2, NOTCH3, FRMD3, DFFB, CNTNAP2, FIBCD1, RTN4RL1, ZNF485, NR1H3, NPAS3, PER3, CRYBG2, C6orf118, MEIOB, C14orf132, GSTT2B, TCEAL7, LHPP, C2orf80, FASN, TEX19, DKK4, CHRNA3, SKI, IFIT5, PCDHA7, RGS3, MEIS3, PCDHA8, SLCO1A2, GABRB2, C11orf87, TENM4, TIFA, HES3, IQCK, SLC6A1, LRFN5, B3GAT3, STOML1, HDAC6, HTRA2, ERC1, DAB1, ZNF536, RASA4, CRABP2, DMTN, CLPSL1, HYKK, GRAMD1C, CREG1, RAB29, MINAR1, BBS2, USP2, TRADD, ARHGAP4, COPS7A, DSEL, PFKM, GREM1, ASIC1, FBXO43, CA14, SLC35G1, BBS5, DNAAF9, SRSF12, CACNA1I, KLHL17, ZNF385A, PPARGC1A, EMG1, COLEC12, RECK, KCNB1, ST3GAL3, PCOLCE2, MIB2, CDH10, SHISAL2B, EFS, CALML6, INTS2, PNPLA3, LRP2, INPP4B, ANO3, SH3PXD2A, RHBG, ZYG11A, FGF19, POU3F1, MANSC1, LRRK1, INMT, ETV6, TBXA2R, SBK3, PREP, MOK, CYP1A1, PCDHGA10, POM121L2, GGT1, CCDC191, FIGNL1, PAX2, SMARCD3, ZSCAN23, C1QTNF4, MMP2, FTCDNL1, ANKRD18B, FOXB1, SLC1A1, JCAD, TMEM107, ANKRD9, LPIN1, MIMS2, OR52A1, CLEC11A, PRSS50, APBA2, H4C3, KDM4D, SP5, HSPA12A, ELN, RNASEH2C, ZNF775, CTNNBIP1, FGF4, INKA1, S1PR5, DHRS13, PRELP, H2BC14, RNASEL, IFNAR2, KCTD14, IRF8, FAIM2, DACT1, NLRP4, SLC52A3, THSD4, CPVL, C12orf60, RRAS, DNAH6, APOBEC3G, KLHDC9, KIAA1586, GPSM2, DUT, CDKN3, VSIG10L, ARAP1, CACNA1E, IMPDH2, GPR162, CLYBL, VAMP5, NCKAP5, APCDD1, DMXL2, SLC39A8, PPM1J, FAM227A, SH3KBP1, ADGRV1, RHPN1, PRKCA, AMOTL1, FOXRED2, DFFA, EVX1, ENG, PREX2, COL16A1, TNFRSF19, TKFC, ZBTB16, TINF2, POMC, SLIT2, PCDH12, SLC9A9, PPFIA3, MAP1LC3C, EYA2, LRRC55, NXPH3, IFIT1, RNF43, JOSD2, CACNB3, BMP7, ST6GALNAC5, TMEM8B, MAN2C1, SEMA6C, ARL4D, ALPL, ARL2, DCDC1, SLC40A1, NRG1, RUMY2, PLVAP, TMEM82, BCORL1, CD248, ZNF343, AKR1C1, LRRC36, TCF15, COL13A1, DEMA1, NUP62, C5orf63, PTGES3L, PTPRS, GPR157, KCNJ10, ACOT4, PLEKHA8, HLA-DQB1, EMILIN1, SCARA3, ZNF524, BCL6B, SOST, CAPN11, PAQR6, FMN1, CLCNKB, ATP7B, CLSTN2, PCDH10, ADAMTS20, CHST11, TMEM67, MCF2L2, MMEL1, ADAMTSL2, ABCA2, TST, TMEM52, PYROXD2, TTLL6, ADAMTS6, CD19, HAS2, MVK, ZNF576, PHYHIP, WNT10A, COPG2, CRB2, F10, SLC67A1, OTULINL, EML2, SUSD3, HACL2, RAB23, MERTK, RGMB, STOX2, BLOC1S5, TTLL7, SNX22, TRDMT1, BTAF1, CHAD, DUSP19, AP4M1, PHLDB2, C3orf18, ANKRD1, RGS16, GALT, FSD1, CLMN, B9D1, TIPE1, SERPINB1, EPDR1, MATCAP2, ADORA1, FHAD1, ENO2, MYBPC1, KICS2, NIPAL4, CGRRF1, FKBP9, HPD, EFNA2, PNMA8A, LZTS1, PGGHG, RD3, CCBE1, C3, UNC5C, COL9A2, THEMIS2, STYK1, FAM110B, HMOX1, PGF, TMEM51, CLEC1A, IL10RB, LIX1, RPA3, SOX8, RSPO3, GNE, SRD5A3, ERCC2, GNB1, FAAP20, MAPK3, FABP7, EML1, ACY1, OTOG, LNP1, MGST2, LRRIQ1, ARHGAP45, GMPPB, FAT1, CDX1, MAPK11, AHRR, HIF3A, PPP1R3C, LAMTOR4, H2BC13, CNTNAP3B, PPOX, PRKCB, ESPNL, ONECUT1, FAM178B, SLIT1, MDGA1, NWD2, ZBTB8B, ARHGEF40, ROR2, AMDHD2, SOD3, SLC2A1, ST6GALNAC3, ASPNAT, PLA2G2A, LOXL3, ABI2, FBXL14, IGFBP7, MAPK10, SH3RF2, SIGLEC10, PPP1R3B, LSM6, LRRC56, IFT70A, HMCN1, SLC25A27, REEP2, HSPG2, RAD52, PTH1R, SARDH, TSPAN14, BOC, ZNF816, COL6A3, MRC2, ZNF792, HS3ST6, RAB40A, PXYLP1, CEP112, NLGN1, NCALD, ATP2B1, SPATA16, FGF3, ARHGAP25, DOCK8, CLSTN1, SLC25A35, WDR76, CUEDC2, COQ10A, SLC2A4, SCRN2, SPOCK1, PCYT1B, TMEM35A, LOXL2, CCDC180, CFAP91, TIGD6, PNPO, STON1, HPS4, HTR3A, FHOD3, SOAT1, PZP, PHOX2A, HDAC11, NT5DC1, USH1C, SLC1A3, CLEC4D, CCPG1, PTPN13, P3H3, NME5, SCNN1D, HSD11B1L, TMEM169, CFAP144, LRIG3, KLF15, PLGRKT, PAN2, FSCN1, AP3M2, HSDL1, ROR1, JPH2, WFS1, ZDHHC4, RHOBTB3, TRABD2A, LRRC10B, SCN2B, SHANK1, DCX, FEZ1, CSMD1, DAAM2, ADRA2C, TMEM121, MST1R, CITED2, LRRC4B, SPICE1, TEKT3, TMEM266, TMEM119, CEP126, ATP1A2, COLGALT2, EBI3, MNX1, BTN3A1, AGTRAP, WDR86, DKK1, HSD17B7, MMAB, LRRC32, TSHZ1, PRMT8, NKD1, STOX1, TRPM2, TLN2, TAMALIN, EXOC3L2, RCCD1, BTBD17, MEGF6, SLC1A2, CFAP74, PRRX1, SCARA5, GLB1L, FIBP, RBL1, SIAE, UBE4B, RSAD1, PIK3R6, MESP1, IQSEC3, PLEKHB1, CDH9, CD22, PIEZO2, CABLES2, CACNA1S, ZMAT5, FGGY, CD4, ZNF391, PALD1, C16orf95, PIR, OLFML2B, YAF2, LRFN3, POU6F2, GREB1, CD82, TMEM44, BBS9, IMMP1L, EIF4E1B, SEC31B, TMEM74, CDH7, UGGT1, FAM229B, NOS2, REX1BD, FBLN7, ELOVL5, MYLK, KASH5, DEF6, LYRM7, SLC38A3, EPHA8, CCDC148, ALX4, CHRNA5, ARL4C, C4orf33, LAMC3, MYL7, MEOX1, FST, SLC19A3, LHX5, ABCC1, BAHCC1, DDX60, PAMR1, ATP8B3, RGS12, ARHGAP6, GREB1L, FUT8, FADS1, HPDL, PLIN5, LRRC20, LRRC17, TBL1Y, RHOU, COL4A5, LGALS1, GNB4, ADGRE5, GNAI1, COL9A1, HERC3, SLC12A8, RASL10B, NIT1, KIAA0513, MYO15A, TRAF1, CNTRL, HEXD, PTPN5, SSTR2, ENPP2, WNT1, SETBP1, SYT13, ATP7A, TMEM74B, FGFR4, C5AR1, PRTG, HRC, EFHD1, TRPV4, ZBTB38, EDNRB, RASL12, NUDT7, PTCH1, RAP1GAP, TBXT, MAST3, HYDIN, GEMIN8, ZCCHC24, HSD17B11, ACCS, DPF3, AHDC1, LEFTY1, RAB20, LRRC28, SYNE2, ECE1, ZNF618, AKAP6, PARP3, HHIPL1, FAM114A2, HOXA2, GAS2L3, SLC13A3, SLC27A1, C1orf174, SPACA9, C14orf93, CENPA, A2M, GALNT17, KEL, FBF1, FZD3, CDCA4, COMMD8, IFI6, P2RX6, CSF1, NHLH2, RDM1, METTL23, POMGNT1, ARHGEF25, BBS12, RGL1, IRAK1BP1, PRIMPOL, PPP1R3E, CCDC124, MEIS2, TKTL1, THEM6, GPR153, NSD2, LPAR6, PRDM1, SLC34A2, CPE, TNFRSF11B, OCEL1, GNG7, ZNF25, CAMTA1, IGDCC4, CDH12, MAPK4, USHBP1, NRM, NTF4, ENTREP2, RAB42, FRZB, ITGA8, ZNF516, AGMO, PRX, CREB3L3, BCAS4, ZIC1, HACE1, NFAM1, LTBP4, MIXL1, FNDC5, KIF1B, NDNF, CAMKV, PRKCZ, SOX1, SLC25A10, ETNK2, HADH, APLNR, RTL8B, CCDC57, CNTNAP4, CYP11A1, NTHL1, RERE, MT-ND6, MBNL2, PRXL2B, VAT1L, PLCXD2, BMP5, IKBKE, PLAC1, REL, GATA6, KCNAB2, CDH11, KLHDC8B, SDSL, TMEM179B, MGAT4A, MAPDA, MDFIC, GYS1, ABHD6, CCDC160, GAL, NDUFAF3, SLC25A37, SMOC1, ADGRD2, TFPI, GLI3, TSPAN9, MPST, ACVRL1, IL2RB, ATP2B2, TRAF5, ARHGAP28, PKDCC, EMX2, SLC29A2, PLXDC1, EGR2, KIF26B, AGRN, LIPA, GALNT8, PANK4, GPR85, CLCN2, XPNPEP2, SLC35F1, MYH14, H3C7, RPUSD3, SYT3, PSKH2, TTYH2, CYP4F22, SORCS2, HSH2D, IL11RA, PRKDC, SLC16A3, DVL1, BDKRB2, FLT4, PXK, RAB3A, KCNQ5, ECHDC2, AMIGO2, FZD9, FMO4, FPGT, CXCL14, DISC1, CACNA1G, BTN3A2, MGAT3, CCDC77, TNFRSF13B, ABHD10, PRSS57, STARD13, GINS2, DHFR2, KNTC1, NECAB3, ELAVL4, CLDN11, IDH2, GPC2, NOTUM, CPN1, PCDHA3, ST8SIA1, RGS14, PGM1, RNF215, SSC4D, MSRB3, NPR2, CUL9, M1AP, ARRB1, TRIP10, WHRN, SGSM1, ARHGAP22, SPATA6, PCDHGC4, CDK5RAP3, NOXA1, PCDHA9, FOXK1, TMT1B, MLLT6, PXMP4, FUZ, MAOB, NCAN, SANBR, MYL10, PTGES, TMEM65, IFITM2, ALG12, LMTK1, FSTL3, MMUT, RHEBL1, EBF4, AKR1C2, TGFBR3, SERPINE2, CCR7, CELSR2, RPH3A, ADAMTS7, MAMSTR, GAS7, GPR142, ABCB4, TRPC3, OXSM, ZNF808, NKX1-2, GSTM3, CHAF1B, AGPAT4, LIN7A, PITX2, NCR1, SLITRK5, EML3, NOS3, RADIL, MLLT3, TMEM98, LDHD, SLC29A1, STARD8, SEMA4F, DNAAF10, SOX5, WDR27, LSM11, TMEM219, CSRNP3, ZNF600, ADSS1, H3C11, LAMA1, DRC10, TFAP2B, NUDT10, EFNB1, RCBTB1, SLC35E2B, COX6B1, TAFA3, RGL4, GGACT, CTIF, PIERCE1, KCNN1, CHCHD10, LZTR1, PTK7, SHF, HNRNPCL1, VCAM1, GPC3, GAD1, KCNH2, MVB12A, COL5A1, HLA-DMB, TMSB15A, TANC1, SLC39A11, ATG4C, DUSP18, DTWD2, P2RY1, CHRDL1, MEGF9, DNAH8, PPP1R9B, DPH6, SELENOP, SCUBE1, C19orf84, NPPB, RBP7, GFY, TAS2R19, SULT1C4, CDK18, FREM1, DOK1, PLEKHG4, LEF1, SCML1, TNNC1, FITM2, RBKS, GSN, SOX17, ETNPPL, RINL, NRROS, TMPRSS11E, S100A4, PRICKLE1, ARFGAP3, HHLA1, ZNF563, NRTN, TMEM229A, NOTCH1, FBLN1, TLR3, ASB18, SYT15, MARCKS, NPHP3, F2R, RARB, ZIC2, STAP2, TAS2R5, ALKBH7, RPL7A, MYL4, DYNC2I2, SPAG4, IGLON5, FBN1, SOBP, IL6R, PLAGL1, RIMBP2, DLGAP2, RAD51C, LAMB1, SULT2B1, POFUT3, CYB5A, FAM163B, MECOM, RPRML, CA2, AOC1, PCDHGB6, WNT8B, ACAP3, HAS3, BSND, IGSF3, HLA-DMA, SMIM43, APBB3, SLC37A4, SCARF1, ADIPOR2, PGM5, MATN3, MAGEB17, LGI4, ADAM11, ESRRG, ATG9B, DHRS7, SKIDA1, FRMPD4, C1orf54, ERGIC1, CASZ1, PLA2G4A, CERCAM, FGFBP3, CRABP1, SLC38A4, MEIS1, SEZ6L, ENO1, KBTBD7, CDCA7L, ACTN3, TDRD7, CAMK1G, LIX1L, TGFA, TGIF2, ENTPD1, PCDH8, TTYH3, CFAP57, OPRK1, LGALS3BP, ITGA5, C16orf89, FAM53B, CFAP92, CDK10, CAMKK2, ZHX2, FSD1L, SKAP2, TTC33, IFFO1, VSTM2B, LAG3, ABCD1, ST6GALNAC4, GALNT10, RNF207, JMJD7-PLA2G4B, ZFHX3, PLOD1, PDE4A, TMEM14A, RNFT2, CST1, CADM1, POU3F2, MCF2L, CSMD3, NIN, SEMA3A, TGFBR1, KCNE5, RAB17, MACROH2A2, FKBP5, HFE, GBX2, A4GALT, IL12RB1, NLRP2, PLPP7, PIK3R1, ZNF185, SEMA5A, CDH8, AK7, TTLL3, PPP2R2C, ACTA2, NRXN3, DLC1, DALRD3, NANOS1, TTC21A, GK, CDH6, STRA6, RASGEF1C, GPRIN2, PAPLN, SLC12A5, PAX3, TNC, DUSP26, ZNF483, ROBO2, CLPB, VASH1, FOXS1, IZUMO2, GYG2, PSD3, GAA, APOLD1, MAP4K2, SCN4A, TUBGCP6, SALL1, SLC47A1, CCDC32, ADAM33, CCDC28B, CYB5R5, JAKMIP1, C1R, OLFML2A, OGDHL, IGFBP5, TMEM63C, RNF122, OSBPL5, METTL25B, PCSK1, QPCT, ARMC9, MIF4GD, PPFIA4, P2RY2, DNM1, ZNF555, GIP, FANCF, GEMIN6, VPREB3, SH3PXD2B, NXN, YAP1, SLC29A4, RCN3, SOX18, STOM, C1orf74, TNS4, SATB2, SDF2L1, ASB13, TMC8, PWWP3B, EFEMP2, AOX1, FOXB2, PCYOX1L, ZEB1, TNFSF9, GRID2IP, NHS, TM7SF2, CLEC3A, DCC, DGLUCY, TSGA10IP, HYAL1, RENBP, THPO, IER3, GRB14, MGAT5, VWF, CPTP, H6PD, SULF1, MSH5, MRO, NEURL1B, GSTA4, RASAL1, PDGFRB, CDH20, NFU1, MKNK1, RNF19A, SULT1A1, TIGIT, SYDE1, GUCY1B1, ACSM3, BTBD3, SH3GLB2, DEPDC4, NBEA, KIF21B, GPR20, AARD, TBC1D31, ANKRD65, WNT3, CMTM8, ACOT11, DRAXIN, GRIN3B, CHL1, MN1, ZNF285, SACK1D, IRX2, MXRA8, TFAP2A, FGD3, IQGAP2, HS3ST1, HSD17B14, MAP2, SLC5A5, FOXC1, ZNF521, FZD2, MYO3B, NRCAM, PC, CDX2, BNIP3, ARHGAP24, MYCL, WNT8A, XKRX, MT-CO1, OXLD1, NBPF26, NCAM1, TMEM45A, RCOR2, RBMS3, XKR5, SLC27A4, FAM53A, TSKS, HOXA1, TBC1D24, PEX5, CORO2A, KCNA5, NBPF15, SYT12, MAP3K4, NRG3, SYNE1, ASB5, IFT43, ALPK3, PRRT4, IL1RAPL1, MBNL3, PLA2G3, HMG20B, CHST7, NDE1, SPATA31H1, LRRN3, ODAD2, TRAPPC9, LRP6, FAM89A, FCHO1, PLA2G6, RCSD1, THNSL2, WSCD2, COL3A1, SRGAP3, C1QTNF6, DLEC1, STIM1, ADGRL4, WLS, MAD2L2, DTX4, NTN1, LOXL1, WASF3, MGMT, HES6, IFITM1, TMEM231, EFCC1, SERAC1, NT5DC2, CLSTN3, GSC, PHF13, PRRT2, ARPIN, EYA4, MAP2K5, ACAD10, KCP, PRRT3, FAM234B, D2HGDH, STX2, SEMA3F, NFASC, AK8, HEYL, COMT, BARHL1, DLGAP1, PARP11, DLEU7, PKNOX2, SDK2, CAMKK1, TUBB2B, OSBPL6, GET1, CNTNAP1, KIT, ASRGL1, PSTPIP2, EPOP, GAS1, CBR1, TTC29, TNFRSF10C, GDPD2, OTUB2, ABCC4, GLRX, SMTNL2, HAUS4, TTLL1, FADD, ANPEP, PPP1R16A, MSX2, GCAT, IL17RD, RASA4B, ANXA6, CHST6, PITPNM2, PNLIPRP2, GPX7, CELF5, MAML3, KCNJ3, PIGB, GNGT1, KIF13B, GDF3, SP7, GATA4, NADK2, POC1A, SRCIN1, ATP1A4, SDK1, ITGA2B, EPPIN, PTPDC1, EGFLAM, RAB27A, ELFN1, KLHL27, SPC24, TMEM161A, EGFL7, GRIK4, SLC2A3, AGAP2, CROCC, PCDHGA11, RHBDF1, RNF180, PLTP, ACBD7, SEC14L4, ERMARD, RGS5, FBLN2, ZDHHC8, DDX50, CCNL2, TSPAN12, GNG11, IRX1, NFATC4, PRKG1, TSPOAP1, EMP2, ZAP70, ART5, PIGQ, MYO3A, SERPINA1, IGDCC3, SASH1, PARD6G, DNAAF3, SRRM3, MYOZ1, ANOS1, RNF157, CRACR2A, ALPK2, TUBGCP5, WDTC1, SPRY1, DNAH3, CLEC10A, FBXO15, GAL3ST1, CCDC92, ADGRE2, SLC16A13, GFRA2, CDA, FAT2, SHISA4, EPOR, SEMA3G, FRY, MAP2K6, EPB41L3, PDK1, CENPM, ZNF70, H1-3, LDHB, ZNF77, FGF8, PKD1L2, AK9, LRRIQ3, WFIKKN1, CRYBB1, FZD10, ISM1, RASAL3, EYA1, SERPINA5, TMEM132C, TECPR1, TIAM1, KCNA2, RASSF4, SIPA1, CLEC17A, EXOC3L1, TFR2, C1orf167, ALDH3A2, KCNQ4, CLDN19, TRPV3, TPST2, RAB36, SREBF1, USH1G, PHETA2, MSX1, ARHGEF17, WNT3A, LRRC45, HEBP1, COL1A2, GUCA1A, CSAD, CST3, OSGEPL1, RALGDS, RAB37, IER5L, SLC26A2, CCDC167, TMEM170B, NR2F1, PHOSPHO1, ACADSB, SLX4, TMEM201, PAGR1, TDRKH, GPC6, LENG9, DISP3, NEK9, GAS2L1, PCED1A, KHK, SCN4B, KIF19, PLPPR3, SORCS3, ZC3H10, IFITM3, DZANK1, LRRC34, FAM131A, TCHP, CPXM1, ADAMTS14, SUFU, HOXB2, ACKR5, TUBA1B, MAP4K1, LRP4, MTOR, EXTL1, DPYSL5, VAMP8, KCNN3, QTMAN, CHD7, ERVMER34-1, CELSR1, ARHGAP40, SLC25A48, PLA2G7, GLYATL1, ZNF438, MPZL1, TAC3, RNF152, CCDC24, P4HA1, CDC42EP5, GANC, TTC28, KIAA1755, FGF23, GPR19, ENGASE, DES, PLCG2, CFAP300, TMEM177, GAMT, SYNGR1, ARMH4, MAPRE3, GXYLT2, PRELID2, MYO7A, ZBED8, AXIN2, CYP26B1, ATP5MC2, DCLK2, TRPM4, SAMD13, ZFHX4, SIRT4, UCP2, KCNAB3, TGM2, LMX1B, STARD9, CCDC88B, RNF175, MTHFR, TCIRG1, BST2, DAND5, PCED1B, ZSCAN20, MYEOV, NR5A2, MCC, LPAR4, OGDH, RAI1, COLGALT1, SP6, GHDC, CD9, WNT5B, CYP39A1, LEFTY2, COQ5, GPM6A, SEMA3B, SP4, BORCS5, DACH1, P2RX3, GPCPD1, CUBN, ABCA4, KCNC4, PIDD1, ATOH8, EDNRA, STAT6, LPIN3, RHNO1, WRAP73, RXRG, ARHGAP19, TRIL, NTNG2, SLIT3, TMEM123, ARK2C, ANO2, HSD17B8, RASL11B, SDHAF4, NPHP4, GATA1, EOMES, PAQR8, PYCR3, ZNF578, FOLR1, GCA, ANKMY2, FRMD4B, ZFAND4, ST8SIA2, EFR3B, GSTM2, GJA5, MAOA, TMEM88, PADI3, FGF17, PRXL2A, HLA-DRB1, HS6ST2, CD79B, CNTFR, GMPR, LGI1, CDC25B, KCNJ4, ATR, B4GALNT3, CCDC144A, RFX2, SPMIP8, CHI3L1, SEMA3C, ASTN1, FCHSD2, SMUG1, CREBL2, SULT4A1, PLCD1, ACRBP, PLXNA2, AMPH, RERG, SLC17A9, SLC6A16, SLFN13, SIDT2, NEIL3, ZNF518B, LRRC15, TMEM120A, TRPV2, EPHA7, CBX7, PARK7, TMEM37, B3GALT6, ACBD4, DMD, SPSB4, TNFRSF1B, SCAND3, NRGN, ST6GALNAC6, ARSL, PCBP4, BMPER, RNF144A, CER1, GOLGA6L7, WDR19, PIGBOS1, JAG2, LAPTM5, CRELD1, NOD2, TARBP1, SERP2, TERT, DLK1, CCDC177, IMPA2, ARHGAP29, SCUBE3, NLGN2, MVB12B, CA12, BRINP3, NOTCH2, SLC33A2, C5, C4orf50, IL12RB2, USP30, DCXR, SYNE3, ZNF514, ALS2CL, MYOM3, PCDHA5, FHIT, DRD1, APOBEC3H, NPHP1, NPAP1, HTR1D, NPFFR2, CD40, IRX3, PPP1R14C, PKN3, KLHL13, PAX7, RMI2, FRRS1, PCDHGB7, C22orf15, PSAPL1, ZNF503, NPTX2, LDB2, SSBP4, MLH3, CIBAR2, CCDC9B, ZFP82, SCN3A, QRFPR, NCAPD2, EPHA4, VSTM2L, EOGT, YBX2, HS1BP3, POLM, MAP3K6, PUSL1, NAALAD2, EMID1, TBX6, PRR14, TAGLN3, ZNF423, ARHGEF39, CMKLR1, SFI1, TMC6, NLRX1, GNAL, ARL11, FKBP7, C6orf141, IGSF1, GRAMD4, RAB3IL1, ASPHD2, IGSF11, IL32, UBXN10, RFX4, HOXB3, YPEL1, MPP2, SEMA3E, IFT88, TOP2A, PCDHGC3, PEX14, THRA, GBGT1, TRMT9B, EMILIN3, SPATA7, GMNC, RIMS3, ANGPTL6, CHP2, TTC3, ISYNA1, CHRD, EFHC2, PCLAF, ZIC3, GALNT16, ANKRD6, STK32A, FAT4, THNSL1, DBP, PTMS, DPCD, PLEKHG6, HOXB1, RGS9, NR6A1, ADRB2, SULT1C2, ACSF2, CYP26C1, GATM, C10orf105, ATG16L2, NCCRP1, COL2A1, NAGA, APLP1, ITPR1, ZNF280A, TSPAN15, NODAL, DEPP1, ENDOG, PREX1, DHX58, SOX9, ARHGEF15, TMEM218, CRYBA4, IFIT2, TMIE, MYT1, ERICH2, FZD1, TBC1D2, NEBL, ISLR, USP3, HILPDA, IQSEC1, ZNF747, LRRN2, COL4A6, SEMA5B, ADAM19, ATP8A1, JAK3, SGSM3, UGT3A1, GCGR, KANK4, TNFSF15, H1-0, RPS25, EVL, DCP1B, IRAK3, PEX10, TENM2, CCDC61, SBK2, LRFN1, DCBLD1, MPHOSPH9, C15orf62, ITGAX, NFE2, TNFRSF9, TLR5, MORN1, GIPC3, SP8, ADAMTS19, PLCB2, ATP1B3, DYNC1I1, IKZF2, CCDC159, PIK3C2B, ZNF440, BGN, SST, NTAQ1, PLEKHH2, MIIP, WNT4, MMP17, PLA2R1, ANKRD46, OLFM3, RAC2, LHFPL6, STUM, NTF3, CCND3, CDON, PAX5, RBP1, HDHD3, CEMIP2, CRIP3, BMF, NKX6-1, FANCL, CHST9, LYPD6, FLRT3, SAMD5, ADAMTS13, MRI1, CFAP20DC, CLCN4, CD99L2, FDX1, PAQR9, CLEC2D, KCNK10, MAGEB3, FBXL13, ACOT12, NUDT2, GALK1, LHX1, ATRN, PDE11A, GSG1L, NKD2, IFT140, CBLC, GALP, WDR31, TBC1D9, CNNM4, TMEM92, TCN2, MYORG, EPHB1, CHRFAM7A, DMRTB1, POLL, DYRK3, LHX2, SERGEF, GXYLT1, GRHPR, ZEB2, E2F2, NEDD9, FHIP2B, NIPSNAP3A, EPHB2, VILL, PDYN, TAS2R31, FOXA2, DNAL4, ILDR2, NRP2, INSYN2B, ZHX3, HPSE2, C20orf96, GRIN2A, CCND1, HOMEZ, FOXJ2, FAM110D, SFRP2, FAM184A, CMBL, EPHB3, RGMA, SLC8A2, GNAZ, IP6K3, SDF4, CD93, PABPC4L, SLC25A1, MISO1, SCARB1, CASP10, EFCAB11, LYNX1, PMEL, NTN5, IKZF1, ZNF658, SELENBP1, SLC8B1, SLC5A3, HLA-DOA, PDIK1L, PRICKLE4, ATP5MC1, CENPVL3, NIPSNAP1, POTEC, PYGO1, NR0B1, KCNG1, ZNF385C, TSPAN18, PHB2, CBLN1, ULK2, FAM162A, GDF10, DSC3, FGF6, ABCG2, CNKSR3, TSPAN13, KIAA1549, CALCR, PURG, DOCK1, RIN2

Column: aau7887_Table_S1.xlsx-Table_S1_3_KO_D3_lower-ID
Caption: Table S1.1
Genes (1571): TRIM8, CADPS2, CD79A, GTF2H1, ZDHHC11B, STPG4, MT2A, C1QL3, ATG3, PKIA, SEZ6, RAD9B, NEFM, CHGB, KCNK9, OSBP2, KLF9, NEFH, PFN1, QRFP, THY1, HCN4, PCDH19, APBA1, KAT6B, KIAA0319, KL, MUC6, CYBRD1, LRP11, TADA2B, DMKN, SHBG, ZNF85, SLC35A2, PRNP, CNN1, GATB, TNFRSF12A, TMSB4Y, PCDHB15, SLC16A9, ARC, FAM184B, TRIML2, CLDN4, SDC2, CNTNAP5, TAL1, SGK1, LIM2, YY1AP1, MRC1, EML6, ZDHHC22, OTUD6B, SNX31, CADPS, SCN9A, EIF2AK3, FURIN, NTN4, EEA1, UBC, PDP1, IGFBP3, LOC102723996, XKR4, IGF2, BMAL2, TMEM200A, RNF6, SMIM10L2A, ANKK1, NBPF20, DDAH1, SFN, TARS1, FLI1, MFGE8, TRIM26, PI16, NBDY, GNG13, DUXB, SLC37A1, GNAQ, PBLD, SCG2, CHGA, GPAT3, FAM209A, TXK, CELA1, HSD17B6, TAF7L, PSMA6, PTPN12, MRLN, USP6, ADAMTS8, YOD1, SAMD4A, JMY, CARD11, HEXIM1, ARRDC3, EMP1, GABRP, GRM3, PHF24, USP12, RASEF, STC2, C16orf54, TBX2, RIPK4, OR7D2, CDKL1, CCNA1, USP53, TJP2, NR4A1, TSPEAR, ABCA5, NPIPB5, CCDC13, BRINP1, RFLNB, RAPGEF2, ARMCX1, ADGRG2, PRKAR2B, B3GNT5, ZNF502, USP43, SPRR2A, FEZF1, BICDL1, CABLES1, WDR74, PLP2, PRR5L, NPNT, BSCL2, FOXD1, RPS26, GLIPR2, TACR3, STMN3, NDUFAF2, ULBP2, FAM20A, S100A1, HCN1, SOCS4, ZBTB21, MYH7B, FCRL5, LAMB3, ATP6V1G2, LIF, ICA1L, TMX1, RGS6, SLC4A11, FNDC7, SNCAIP, CALHM2, BRPF3, RIPOR2, RYR3, PTCHD1, MCOLN3, BEST3, CHD5, LDOC1, CACNG4, NPIPB2, TUBB3, EZR, SYT11, PCLO, FOXL2NB, APELA, SLC25A44, PDGFB, AFP, BNC2, IL19, PARM1, TEX14, NECTIN3, ZCWPW1, EGLN3, GPBAR1, SCNN1A, CD24, GRB7, LGALS9, TMEM59L, ICOSLG, TLE2, DNER, MRPS35, SYN1, RAB27B, RASGRF2, PLAUR, VSIG10, ZNF674, DCHS2, SMAD7, TRPM6, MUC12, LY6G5C, CCDC38, ELAVL3, NIPAL1, PDZD2, CADM2, PCNT, GLS2, NBPF11, DDX43, OXT, SYT4, C7orf57, SNTG2, CCDC112, ZNF547, TLX2, S1PR1, CPAMD8, KCND3, CMPK2, TMPPE, FAIM, H2BC21, TLK2, GADD45A, NAP1L2, IGFBP6, CD14, PFKL, MT1E, KDF1, MMP21, GALNT7, PTP4A1, AOC3, RASL11A, UBE2G2, CEP295NL, PCDHGB3, GARS1, RABEP2, ELF1, TFPI2, TMEM185A, MLANA, H3C6, CLDN6, RYR2, PHF21B, PTPRN, ADAM32, NTNG1, FUNDC1, COL12A1, MUC20, NDUFAF7, BLTP3A, FREY1, PROX2, SMNDC1, PDLIM1, SOSTDC1, ADCY10, INHBE, WWTR1, DRC8, CCDC120, BIRC3, TSHZ3, SYT2, NEXN, YTHDF3, BCL7B, ZFY, POU3F4, GARIN1A, NUDT17, HEXA, HAVCR2, YPEL5, TSPYL2, OSBPL10, RPS4Y1, DNAJC2, RHOH, H4C9, PLEKHF2, HSPA6, AMER2, CCDC169, IGSF6, ACVR1, ZMYND11, INSM1, ELOVL4, GLRX2, CACNA2D1, SH3BP4, SPSB3, GARIN2, LRRC71, GRAMD2B, RNF103-CHMP3, TRPM5, RABGAP1L, RXFP1, ADPRHL1, KLK1, TMPRSS2, TRIB3, BCL11A, WDR24, ATF3, KRTAP10-12, MAFB, SBDS, ZFP92, TAF3, PCDH11X, HMX1, URGCP, CH25H, VSTM2A, LYG2, PHGDH, ACTG2, PTPRR, KCNJ2, BAMBI, AGA, BTBD18, FAM131B, SGMS2, H2BC11, ERBB3, CLCF1, PLA2G10, DCAF4L1, MXRA7, PRRT1, TTC39A, NPAS2, CHMP4C, SPIN2A, EPCAM, GEM, ZRSR2, TMEM86B, CFAP95, RIMS1, TMEM38A, ATP8A2, ZNF365, ID1, SPTSSA, NXNL2, RNF133, HRH3, FHL2, MTNR1A, IDO1, DNAH12, SLC49A4, SLC23A1, RAB39B, NDUFB9, C21orf58, SLC22A2, JUN, FAM229A, DRD2, ATXN7L2, MAFF, TLE5, SIX2, UBP1, PCDHB14, BAG3, DNAAF1, N4BP2L1, SELPLG, SYT10, CIMAP2, B3GALT1, GRM1, PWP2, ASB15, NMRK2, MANEAL, NEDD4, CALN1, TRIM74, LASP1NB, ZC3H12C, SVEP1, PGPEP1L, CNKSR2, ANKRD40CL, PELI2, SAP18, SMPD4, BEX1, LRP2BP, MET, CLMB, UNC5B, TSPYL4, NXPE1, ARL14, PIWIL2, TM6SF1, LRATD2, SACK1E, SLC1A5, SAMHD1, CPEB2, SOCS2, SLC4A10, HEPHL1, SLC46A1, GJB2, SNX25, MGAM, CNR1, C12orf75, FOXG1, THEM5, FHDC1, KRT16, GUCY2C, LRRC3B, CA10, BMP6, ACOX1, UNC79, ERVW-1, SEC62, LRATD1, PNLDC1, PRODH, SLCO3A1, ANKRD34B, MARK1, CRYL1, ZNF165, CDH26, SULT6B1, DTNA, ME1, BST1, ADAP1, PNMA6A, CD109, AMMECR1, LAMTOR3, ADRA2A, ADAM28, SLC27A2, TMED6, CTSF, PLA2G4C, MBOAT1, OVOL2, RBM42, RNF148, FOXD4L4, RNF125, LPL, ADGRF3, SAFB2, AREG, ARHGAP31, SFXN3, PCDHGA3, MCUB, MTRF1L, MX1, EFCAB9, PCDHGB5, SLA2, LYPLA1, IL15, LGALS3, KIF1A, H2AC6, ZNF425, AP3B2, TSPYL1, EPS8L2, TNFRSF11A, ARMCX5, GAR1, GTF2IRD2B, MRPL4, CHST3, SORBS2, ILK, EDIL3, DIPK2B, ANXA1, AASS, DLL4, TRMT61A, RPS10, SYTL3, DTX3L, SPTY2D1, GPR27, IDH3A, NALF2, CEBPZ, ABCG1, FOXL1, B3GALT5, RAB7B, GCNT4, SLCO4A1, CYP3A5, CLIC5, MSH4, TP53I3, RRP1B, FGD4, TMEM236, REXO2, PRSS22, OIT3, ADAMTSL3, GCNT7, TF, NUP210L, KCNC2, EDEM2, SNAI1, SF3B4, SLC25A21, ZNF267, LONRF2, TCERG1L, RAPGEF1, TTBK1, PLPP2, ST6GALNAC1, PRPF3, ASB14, GCNA, ITSN2, UPF2, TOR4A, PHLDA2, TACR2, SPMAP1, PPP1R15A, SLC44A1, EPN3, EXPH5, THSD7A, RASD1, CFAP410, ATP6V0E1, MEF2D, LRRTM3, MTO1, DENR, ATG14, ZNF860, ATP5IF1, KCNK1, COLEC11, ABTB2, MYH2, TES, ZSWIM3, GULP1, FAM78B, SCGB3A2, PARP9, KLHL35, FOXL2, GZMM, FOSL1, ERICH5, TMEM151B, AIG1, FOXD3, FOXQ1, IQSEC2, PET100, EPHB6, TMEM26, TFG, LAD1, SARM1, PPM1B, LDHAL6A, PKNOX1, SMOX, CLEC5A, MAPKBP1, KLF7, CAB39L, PPM1E, NCMAP, PILRA, B3GNT4, CRHBP, C1orf162, EXOSC8, CHODL, KIAA2012, FGF1, SPI1, NPPC, PDE3A, GADD45G, ST14, CELF2, MTARC2, TMEM178B, HTR7, DCPH1, VTN, TGFB1I1, SPTSSB, ZNF613, DRC1, CATSPERD, ITGB1BP2, PTTG1IP, ANXA2, TOB1, GDAP1, GUCY1A2, GLRX3, RNF39, CLDN7, ADRA1A, ATF5, SNTB1, CCDC116, GADD45B, MMRN2, KIF5A, SMAGP, TENT5A, CXCL1, ITGB8, ZHX1, LUZP2, ABO, MPIG6B, NDUFA5, CAT, ALOX5, CIMAP1A, TRIM29, ALKAL2, NETO2, HDAC9, OPRD1, MMP16, SFTPB, KIF9, GLI1, DAZL, KTI12, IGSF5, DIP2A, SLC35F4, ULBP1, PTGS2, CRIM1, CRTC2, CNTN5, OCLN, SPIN4, GLB1, TRIB1, GJB6, EFNA1, PRDM8, PLCD4, SERTAD1, ZXDB, TCHH, ADM, TFAP2C, FOXI3, ADM5, EPHA6, ZNF84, OVGP1, LGALS8, OSR2, KLF5, NLGN4X, RIMS2, CDC42BPA, SERPINE3, TMEM121B, DPEP3, NAP1L3, ELL2, UTP14A, TDRD5, MRAP2, OGFRL1, PRRG4, SPRY3, TOR1AIP1, PCDHAC2, GPR17, IFNGR2, ZC3H12D, HSPA1B, SUSD1, CREB5, HEY1, SLC16A14, FAXC, CDCP1, IL17RE, VAMP2, ZFP36, RTN4, SIDT1, LBH, MT1G, AQP3, TXNDC12, ZNF614, HERPUD1, MMP1, DUSP8, ZNF615, WDR4, POPDC2, PLAAT3, MMP10, PCDHB3, DGKB, C22orf31, LRIT3, CNRIP1, PNN, OTX2, ZNF768, TFE3, C1QL2, SHFL, INA, AVIL, KCNT1, KLB, UBAP1, DENND1C, IDNK, SGMS1, ALCAM, SGPP1, OVOL1, TMEM198, SLC25A18, MAML2, DYSF, PKP2, SLC38A9, FAM110C, PLA2G12B, BTG1, SVOPL, ALDH8A1, SP9, TENT5B, ANKRD10, PENK, GLCCI1, SLC26A3, MFAP3L, SLC6A9, ASS1, AMN, PIK3AP1, HLA-DPB1, SLC22A4, CAMK2N1, CLDN3, ZNF490, TRIM69, KLK14, LETM2, GOLGA7B, LRTM3, SYP, KLKB1, VIL1, RETREG1, LAT2, CRYBG1, IZUMO1, CLIC4, MLPH, COBLL1, KLHL2, S100A6, LOC102724594, THAP1, SLC22A3, SLC25A4, SH3YL1, LRP1B, F3, CAPNS1, MARVELD2, SFRP5, RRN3, S100A10, RRAD, BHLHE40, SMS, GPR75, HR, PRDM15, TMEM184A, DIO2, NPTXR, DUSP4, LANCL2, CCDC6, UBXN8, TRIO, MYLK2, NBPF12, SPINK5, CNTD1, OTUD7B, UPK2, RASGEF1B, PRG4, ZBTB32, RAB13, SCHIP1, EGR3, NPC1, PCMT1, ESRP1, SHISA2, FOSL2, AR, ANKRD13B, CAVIN1, CFB, ST6GALNAC2, TMEM200C, WASL, RAB15, TSPAN7, ZFP57, TEX264, TXNL4B, SSTR1, WDR64, SLC19A1, PCDH17, FXYD4, CCN2, ARID5B, ZNF398, ARHGAP10, GRK7, GTF2IRD2, GRIK3, RPL37, BCL9L, MPPED2, CFP, MILR1, GPR158, ZBTB2, NENF, CTRB1, EREG, ZNF430, P2RY11, ACTL8, NPR3, AKT1S1, BCLAF1, ADI1, CXCL16, CXCL8, BCAM, WNT16, ITPR2, GIPC2, PEX5L, MMP24, CD160, MAN1C1, SCN8A, TINCR, SGTB, IFIH1, CHRM5, PRLR, TRDN, TMEM158, SPATA21, PCDH11Y, MOCOS, IL18BP, MSRA, NCF2, BHLHE22, DRGX, POLE4, MRPL22, SUMO3, S100A11, BNC1, ZBED3, SERPINB4, DACT2, ARX, CD55, ZNF431, FRMD1, NIBAN1, TBX1, PRPF18, CHD2, ESR1, VENTX, EPC1, SOX14, MLC1, HEXB, FOXE1, AK5, PANX2, GATD3, ANK1, PHLDA1, GOLM2, SLX9, FAM171B, TMPRSS9, CAV2, SPINK4, HOXD13, LTA, MCU, SLTM, POFUT2, LY6G6C, RPL17, LSS, DUSP2, KLK13, ADM2, ATP5MG, FGF2, ESRP2, C2CD2, ST8SIA3, SLC7A7, CNDP1, GRIK2, PCBD1, CHRNA9, PTH2R, UTP3, COL4A3, EMX1, TTC24, RRP1, CALCA, NRP1, SRSF8, NHSL1, COL8A1, GFRA1, AP1M2, CALB1, GAP43, HSPB9, KRT7, ELF3, PMAIP1, ADAM9, FOXI2, GRIN2B, ESAM, SNED1, CHAC1, PKD2L2, EIF4EBP1, TMC1, IRF4, PLXDC2, SDC4, RIPK2, RGS2, DEPTOR, NEK10, PCDHGA7, RAB19, RAI14, TRIM9, NIPAL2, SEC24A, PCDHAC1, MARCHF4, ATP1B1, ELOVL7, PLAU, CXCL3, CIITA, CPEB4, GLP1R, PRDM11, RBPJ, MRPL18, NGEF, EPB41L4B, SCUBE2, NAALADL1, NLRP9, NAV3, PPP1R13B, NAAA, GALR1, BRSK2, IRX4, CLIC1, SCT, ASNS, MARVELD3, SLC3A1, MED10, CAV1, PANK2, EIF4E3, RNF144B, PRKD1, NNAT, SMCO2, SYF2, DOK3, ZNF580, MACC1, EGR4, PCDHB16, SLC14A2, ZNF296, EPS15, BEX2, METRNL, ABHD5, PSD4, FOXO1, UBALD1, NR1D1, ZNF93, PTGER3, MBNL1, VWDE, SPATC1, MROH6, SESN2, KLHL42, MEGF10, GALNT9, ALPP, AMPD1, HLA-C, P4HTM, CREG2, SEPHS1, LOC122526780, STMN4, TPM1, TAF13, U2AF1, KCNMA1, PLPPR5, SLC46A2, FIZ1, TRIM58, LHX4, ANXA8L1, PPP2R2B, TCF7L2, MPZL3, GPRIN3, MUC1, CDKN2B, MYD88, TCEA1, COX10, CLCN1, PLAAT4, HSF2BP, PLD6, NTM, PTMA, ADARB1, MSANTD1, SLC7A3, GNG4, MAPK8IP2, FOXP1, SPHK1, GRIA4, SLC17A8, CYP4X1, CCDC125, MYC, ELF4, AHR, CACNG8, DOCK2, LMNA, SIGIRR, FZD8, TAC1, YJEFN3, CPLX1, TTYH1, NDUFV3, CNGA3, DAPP1, GATA3, PHF19, NETO1, NABP1, SLMAP, STAC, ANKRD33B, NDRG1, MAP7, ELAVL2, ABCA1, TSLP, SLC6A3, ANKHD1-EIF4EBP3, RGS7, SFRP1, SEMG1, CNGA1, BIK, ADCY1, PCDH15, ETS2, BID, MEX3C, RTN4RL2, SKIL, SPNS2, VWA3B, C1orf94, OPCML, GLIS2, ZNF488, CCDC17, FBXO7, TRAPPC10, F2, CYP2J2, RAB39A, RTL9, B4GALT4, MYB, IL3RA, ALDOB, ZNF577, STAB2, MXD1, HLX, RUNDC3A, SOX3, MPZ, ITPR3, RNF128, PLPP1, SIAH2, KRT6A, CSNK1A1, LIMS2, KCNE4, SLC68A1, GHRHR, CNIH4, MMP3, LY6H, STXBP5L, PLEKHA2, CLDN9, LRRN4, H2BC12, GPR176, ZNF107, CCN1, SNCB, SOWAHD, MKRN3, DPPA2, PRKAR1B, PLK2, KCTD5, GGN, HSPB8, PCSK1N, GREM2, BHLHE41, ACADL, CTH, RTCA, CCDC62, RASSF1, LMOD2, COPS9, SGCG, KCNN4, RGL3, CNIH3, PSMB8, TFCP2L1, PYCARD, PRMT2, TUBA3E, COBL, RELL2, WNT9A, TMEM254, ULBP3, ARGFX, MPP4, SAMD11, MAP1A, ZNF75D, GATA2, WDPCP, PCDHB4, KLRB1, SLC10A1, CEACAM19, CASS4, CARS1, CD44, INHBB, PRSS51, BDNF, PRPF38B, HS3ST2, MZB1, FEM1C, JADE2, NR3C2, ABHD4, NPC1L1, PROM1, GALNT3, GSE1, ZFP3, CBS, PKD1L3, SYT16, JAK1, KPNA4, ZNF429, PXN, NEXMIF, ARAP2, ICA1, CMYA5, SPATS2L, SNX32, TMEM163, CDC50B, KLF6, STK10, MEOX2, APOL1, APOB, DPP4, HS3ST5, PTHLH, BSN, NXPH4, MFSD6, ART3, INPP1, DDX25, PHYHIPL, ALDH1L2, BICDL2, CBFA2T3, OSGIN2, GPRC5A, POU2F3, DNAH17, SLC6A17, KLF10, SQSTM1, RIGI, ANKRD34A, CNOT4, TMLHE, CORIN, ALPG, TMEFF2, SHISA5, LRRC8C, C20orf204, HOOK1, UPP1, BARX1, SPATA25, COL20A1, GRHL2, HIC1, NIM1K, UXS1, CCR8, ZFAND2A, CMKLR2, SLC35G5, FAM133B, UTF1, ZNF263, NAT16, PAG1, TCF7L1, POU6F1, GALNT5, ID4, SERPINB8, DRC11L, PCDHB5, SLC47A2, ZYX, HSPA4L, SELENOV, TERF1, FBXW11, AGER, KCNC1, LNX2, ANO1, LARP1B, KCNA1, NFIB, SPAAR, CCDC59, IL11, SLC6A20, C19orf38, ZNF512B, TBC1D8B, CKMT1A, UPK3B, MAFK, SCN3B, LRRN4CL, SHMT2, XKR7, HRK, SPARC, RUNX1, ECT2L, DNM3, CD8A, GPR35, ZSWIM8, CPM, SPIB, SPINT1, STAG3, SPP1, VEGFA, ZNF114, SPEM2, FZD5, IL17D, DDIT3, GNA14, ZNF582, SERPINB3, LRRC37A3, MYOZ3, TMEM171, MX2, FBXO25, PTPRT, ZNF622, CAVIN3, NDUFAF5, TPM2, TMEM43, LASP1, CPLX2, DLGAP3, FERMT1, PXMP2, TMEM45B, RARRES2, AIFM2, ECRG4, LILRB3, GPR160, SLC35F2, ZNF572, TMEM70, SPMIP10, CYP2S1, NOCT, CYP2C18, NQO1, ANXA3, MYOF, RAPSN, HBEGF, DCDC2C, EMP3, NMNAT2, FEZF2, CSTB, CLDN24, CHSY3, MRS2, IL6ST, SNTG1, RAMP2, SPMIP3, NR3C1, PDLIM2, MGAT4C, HTRA4, TMTC1, SLC24A2, PCP4L1, LCT, ZNF469, C1orf210, FBLL1, BICD1, MROH2A, RBBP8NL, SP140, TM4SF18, TRIB2, ABCC2, MT1H, KLF4, CCDC73, SLC16A10, FGFBP2, ZNF461, DBNDD1, ZAN, SLC6A7, C9orf152, CCR4, LNX1, MKX, PHKA1, KCNG3, ERVFRD-1, TTC36, PIWIL4, ARSJ, RNF212, CSRNP1, INHBA, HECW1, CEBPD, PEAK3, TBX3, ADCY8, TRIM54, SH3BGRL, PPL, CFAP100, RAMAC, DHRS2, VGF, CHRDL2, CLIP1, SMG7, PRR19, SMARCA2, CXCR3, CHIC2, PTPRN2, NHLRC1, TACSTD2, FABP3, DGCR6, CYP2C8, DOCK5, KMT5A, DGKK, FTL, TGM1, CYP27B1, SERPINA10, RGS20, MITF, APOM, PRDM14, GJD2, STX3, FOXO4, ATAD3C, EIF3J, SNX9, MAL2, CUZD1, CHRNB2, WTIP, GTF3C6, ZNF92, CGAS, LRRC61, SELENOT, IRS2, ZNF304, SYTL2, VCL, PROZ, NTSR1, AKR7L, RND3, ZNF726, ITGA10, DNAAF8, PDXK, MCTP1, SOCS6, TWIST1, SH3RF1, SHH, SLC39A6, RNF225, DCUN1D2, GDF9, RAB30, LCK, GNG8, LAMC2, MAP3K19, RP9, HERC4, PTGER2
